Source: Rummagene, which extracts columns of genes from supplementary tables. Genes are given as human symbols even where the study used another organism, and not in the table's order.

Genes (9): GAPDH, IDH1, IDH2, L2HGDH, SLC23A1, SLC23A2, TET1, TET2, TET3
Column: 13148_2018_Article_527.nxml--Genes
Caption: System (Applied Biosystems, Thermo Fisher Scientific, Inc.). All primer pairs are shown in Table **3**  Primer pairs for real-time PCRGAPDHAntisenseTET1TET2TET3SVCT1SVCT2IDH1IDH2L2HGDH

Genes (1134): AACS, AARS1, ABCC3, ABCC9, ABHD12, ABHD4, ACLY, ACOT7, ACTG1, ACTN1, ACTN4, ADAM17, ADAM9, ADAMTS1, ADAMTS6, ADARB1, ADCY9, ADD1, ADGRG1, ADISSP, ADM, ADM2, AFAP1, AGRN, AHCY, AHNAK, AHNAK2, AIFM2, AJUBA, AK4, AKAP12, AKR1B1, AKR1C1, AKT2, AKTIP, ALCAM, ALDH1A3, ALDH1B1, ALDH1L2, ALDOA, ALPK1, ALYREF, AMOTL2, AMPD3, ANK2, ANKRD33B, ANKRD54, ANKRD9, ANXA11, ANXA2, ANXA6, ANXA7, AP1M1, AP1M2, AP2M1, AP5Z1, APAF1, APCDD1L, APLN, APLP2, APOL6, AREG, ARF3, ARF6, ARHGAP17, ARHGAP23, ARHGAP27, ARHGAP39, ARHGEF2, ARHGEF40, ARID1A, ARL4C, ARRDC3, ASB1, ASF1B, ASNS, ASPH, ATAD3A, ATAD3B, ATF3, ATF4, ATP2B1, ATP2B4, ATP6V0E2, ATP6V1G1, ATP8B1, ATP9A, AURKB, B2M, B3GALNT1, B4GALNT4, B4GALT2, B4GALT5, BACH1, BCL2L13, BCL9L, BECN1, BET1, BICC1, BIRC5, BLOC1S2, BLTP1, BLTP3A, BMPER, BNIP3, BOK, BOP1, BRD2, BRI3, BRI3BP, BSG, BTG1, C1QBP, C1orf159, C21orf58, C9orf72, CACNB3, CAD, CALCOCO2, CALD1, CALM3, CALR, CAPN1, CARD10, CARM1, CARS1, CARS2, CASP4, CAV1, CAVIN1, CBX2, CCDC137, CCDC174, CCDC9B, CCN1, CCND1, CCNF, CCNJL, CCNL1, CD151, CD276, CD320, CD44, CD55, CDC16, CDC20, CDC42BPA, CDC6, CDH2, CDH4, CDK17, CDK2AP1, CDK2AP2, CDK6, CDK7, CDKN1A, CDKN2C, CDR2L, CDT1, CEBPB, CEBPG, CELSR2, CEMIP2, CENPB, CEP120, CEP290, CERK, CFL1, CHAC1, CHAF1A, CHD2, CHD3, CHID1, CHMP1A, CHST11, CHST12, CHST3, CIC, CKAP4, CLCN4, CLDN1, CLDN11, CLDND1, CLGN, CLIP4, CLK1, CLPTM1L, CLSPN, CLSTN1, CLUH, CMAS, CMIP, CNBP, CNIH1, CNN2, CNP, CNTNAP1, COG5, COL12A1, COL18A1, COL4A1, COL4A2, COL5A2, COL6A1, COL6A2, COLGALT1, COTL1, COX7A2L, CPA4, CPT1A, CRADD, CREBRF, CRIM1, CRIP2, CRKL, CRTAP, CSF2, CSF3, CSGALNACT2, CSNK1A1, CTBP1, CTDSP1, CTDSP2, CTH, CTSC, CTSL, CTSZ, CXCL1, CXCL2, CXCL3, CXCL5, CXCL8, CYB5R3, CYP4F11, DAG1, DBN1, DBNL, DCTN4, DCTPP1, DDIT3, DDIT4, DDX10, DDX11, DDX5, DDX60L, DENND3, DGCR2, DGKG, DHCR24, DHCR7, DHX9, DIAPH1, DKK1, DKK3, DNAJA4, DNAJB2, DNAJB4, DNAJB9, DNM1, DNM2, DNMBP, DNMT1, DPYSL2, DPYSL3, DSP, DTYMK, DUSP5, DUSP7, DUT, DYNC2I2, E2F1, EBNA1BP2, EEF1A2, EEF1D, EEF2K, EEIG1, EFHD2, EGR1, EHD2, EHD4, EIF1, EIF1B, EIF2S2, EIF3B, EIF3E, EIF3M, EIF4A2, EIF4G1, EIF5, EIF5A, EIF5A2, ELAC2, ELFN2, ELK4, ENC1, ENG, ENO1, ENPP2, ENTREP3, EPAS1, EPHA2, EPHB2, EPHB4, EPN1, EPOP, EPRS1, EREG, ERF, ERFE, ERGIC1, ERN1, ERO1A, ERRFI1, ESPL1, ESYT1, EXT1, EZH2, FAAP100, FADS1, FADS2, FAM168A, FAM171A1, FAM20C, FANCA, FARP1, FASN, FAT4, FBLN1, FBXL18, FBXL19, FBXL5, FBXO28, FBXW4, FEN1, FGF2, FGF5, FGFR1, FJX1, FKBP1A, FKBP8, FKBP9, FKTN, FLNA, FLNB, FLNC, FLYWCH1, FN1, FNIP1, FOSL2, FOXM1, FSCN1, FSTL3, FTH1, FTL, FZD2, G0S2, GABARAPL1, GADD45A, GALNT10, GALNT2, GANAB, GAPDH, GARS1, GAS2L1, GAS6, GCC2, GCLC, GCLM, GCN1, GCNT2, GDF11, GDF15, GDPD1, GEMIN4, GFPT1, GHITM, GINS1, GINS2, GIPC1, GJC1, GK, GLA, GLG1, GLI2, GLRX, GLT8D2, GNA11, GNA12, GNA13, GNAI2, GNAS, GNB2, GNG11, GNPDA1, GOLGB1, GOT1, GPAA1, GPAT3, GPATCH2L, GPBP1, GPBP1L1, GPCPD1, GPI, GPRC5A, GPRC5B, GRB10, GRB2, GRPEL2, GRWD1, GSAP, GSDMD, GSDME, GSTM3, GSTO1, GTF2H1, GTPBP2, GTSE1, GUCD1, GYS1, H2AX, H3-3B, H6PD, HABP4, HAS3, HAX1, HDAC9, HDDC2, HDGF, HDLBP, HELLS, HERPUD1, HINT3, HK2, HKDC1, HMGB1, HMGCS1, HMOX1, HNRNPA0, HNRNPAB, HNRNPD, HNRNPL, HNRNPM, HNRNPUL1, HPCAL1, HPS6, HRAS, HSP90B1, HSPA13, HSPA9, HTATIP2, HTT, HYOU1, IARS1, ICMT, ID1, ID3, IER3, IER5L, IFFO2, IFI16, IFI27, IFIT2, IFIT3, IFITM2, IGFBP4, IGFBP6, IGFN1, IL13RA2, IL17RA, IL1A, IL1B, IL6, IL6ST, IL7R, ILF3, IMPACT, IMPDH1, INF2, INSIG1, INTS1, INTS13, IPO9, IQGAP3, IRAK1, IRAK2, IRAK3, IRS1, ITGA3, ITGA6, ITGAV, ITGB1, ITGB5, ITGB8, ITM2C, ITSN2, JAG1, JMJD1C, JMY, JOSD1, JRK, JUN, KANK2, KCNN4, KDM7A, KHDRBS1, KHSRP, KIAA1549L, KIAA2013, KIF11, KIF18B, KIF1C, KIF20A, KIF5C, KIFC1, KIRREL1, KITLG, KIZ, KLF4, KLHL24, KPNB1, KRT34, KRT7, KRT8, KRT80, KYNU, LACC1, LAMA5, LAMB3, LAMC1, LAMP1, LAPTM4B, LASP1, LDHA, LDLR, LIG1, LMNA, LMNB1, LMNB2, LMO7, LOX, LOXL2, LPAR1, LPCAT1, LRP1, LRRC20, LRRN4, LTAP1, LTBP2, LURAP1L, LY6K, LY96, MAFG, MAGEB2, MAGED1, MAML3, MAMLD1, MANF, MAP1LC3B, MAP2K1, MAP4, MAP7D1, MAPK13, MAPK8IP1, MARCKS, MARCKSL1, MARF1, MARS1, MAT2A, MBD3, MBOAT7, MCAM, MCM10, MCM2, MCM3, MCM4, MCM5, MCM6, MCM7, MCTP1, MED15, MED22, MELTF, METRN, MEX3D, MGAT5B, MGLL, MGST1, MICAL3, MID1, MIDEAS, MKI67, MKNK2, MKRN2, MKX, MLEC, MME, MMP14, MOAP1, MOB3C, MOCOS, MORN4, MPP2, MPRIP, MR1, MRC2, MRNIP, MRPL52, MSR1, MT1E, MT1M, MT2A, MTCL1, MTCL2, MTHFD1, MTHFD2, MTHFD2L, MTSS1, MXD1, MXRA7, MYADM, MYBL2, MYH10, MYH9, MYL9, MYO10, MYO1E, MYOF, NAB2, NACC1, NAMPT, NARF, NARS1, NAV1, NAV2, NAV3, NBR1, NCAPD2, NCAPD3, NCAPG2, NCLN, NCOA3, NCOA7, NCOR2, NCS1, NDRG1, NDST1, NEDD4, NEK6, NELFB, NET1, NETO2, NEURL1, NF2, NFE2L1, NFE2L2, NFIC, NFKB2, NFKBIZ, NGLY1, NHERF1, NIBAN1, NID1, NLGN2, NME4, NOG, NPC1, NQO1, NR2F2, NRBF2, NRG1, NRGN, NRP1, NSMAF, NSUN3, NT5DC2, NT5E, NUBP2, NUP188, NXN, OCIAD2, OGDH, OGT, OSCAR, OSGIN1, OSGIN2, P3H3, P4HA1, P4HB, PABPC1L, PACC1, PAICS, PANX2, PAPPA2, PAPSS2, PAQR4, PARP1, PARP14, PCDHGC3, PCK2, PCNA, PCNT, PCYT2, PDE4D, PDE4DIP, PDGFB, PDIA3, PDIA4, PDIA6, PDLIM1, PDLIM7, PEDS1, PEG10, PFAS, PFKFB3, PFKL, PFKP, PGAM1, PGD, PGGHG, PGM2, PGPEP1, PHF3, PHGDH, PHLDA1, PHLPP1, PHYKPL, PIM3, PIMREG, PITPNM1, PKM, PKMYT1, PLCB3, PLEC, PLEKHG3, PLK1, PLK3, PLOD1, PLPP5, PMAIP1, PMEPA1, PNPLA8, PNRC1, PODXL, POFUT1, POLA1, POLB, POLD1, POLD2, POLE, POLL, POLR1A, POLR2E, POPDC3, POU2F2, PPARA, PPARD, PPIF, PPP1R13L, PPP1R14B, PPP1R15A, PPP2R1A, PPP3CA, PPP4R3B, PPRC1, PRAG1, PRELID1, PREPL, PRKACA, PRKCA, PRKDC, PRNP, PRPF19, PRPF8, PRPS2, PRSS12, PRSS23, PRXL2B, PSAT1, PSMA3, PSMC6, PSMD2, PSPH, PTAR1, PTBP1, PTDSS2, PTER, PTGR1, PTK7, PTMS, PTPN14, PTPRF, PTTG1IP, PTX3, PYCR3, PYGB, QPRT, RAB18, RAB1B, RAB38, RABGGTB, RACK1, RAD54L, RANBP1, RANGAP1, RARG, RASSF7, RASSF8, RB1CC1, RBCK1, RBM14, RBM15B, RBM39, RBMS2, RECQL4, RELB, RELN, RESF1, RFC1, RGS3, RGS4, RHBDD1, RHOB, RHPN1, RIC8A, RIN2, RIPK2, RIT1, RND3, RNF145, RNF26, RNF41, RNF6, RNF7, ROBO3, RPL10A, RPL12, RPL15, RPL19, RPL27A, RPL31, RPL37, RPL37A, RPL39, RPL4, RPL9, RPS12, RPS18, RPS24, RPS27, RPS4X, RPS6, RPS6KA4, RPS7, RPS8, RRAS, RRBP1, RRM2, RRM2B, RRS1, RSL24D1, RTL8C, RXRA, S100A2, S1PR1, SAC3D1, SACK1D, SAMD1, SAMD9, SAPCD2, SARS1, SAT1, SCAF1, SCARB1, SCD, SCD5, SCG5, SDC1, SDCBP, SDF2L1, SDF4, SDHA, SEC14L1, SECTM1, SEL1L3, SEMA3E, SEMA6B, SEPHS1, SEPTIN11, SEPTIN9, SERPINB2, SERPINB5, SERPINB8, SERPINE1, SERPINE2, SERPINH1, SESN2, SETX, SF1, SF3B2, SFPQ, SFT2D2, SFXN3, SGPL1, SGSM2, SH3PXD2A, SHCBP1, SHMT1, SHMT2, SIGMAR1, SIPA1, SIRPA, SIRPB1, SKI, SLC16A2, SLC16A3, SLC19A1, SLC1A4, SLC22A15, SLC25A1, SLC25A23, SLC25A28, SLC25A29, SLC29A1, SLC2A1, SLC2A3, SLC2A4RG, SLC30A1, SLC35D2, SLC35H1, SLC38A1, SLC38A2, SLC39A1, SLC39A7, SLC3A2, SLC4A2, SLC66A2, SLC6A9, SLC7A11, SLC7A2, SLC8B1, SLC9A6, SLFN5, SLX9, SMAD3, SMARCA4, SMARCC1, SMC1A, SMOX, SMPD4, SND1, SNN, SNTB2, SNX2, SNX30, SNX8, SOCS2, SORT1, SOX12, SOX13, SOX9, SP100, SPANXB1, SPANXC, SPARC, SPATA20, SPDL1, SPHK1, SPOCD1, SPTBN1, SPTLC2, SQLE, SQSTM1, SREBF2, SRGN, SRM, SRRT, SSRP1, ST6GALNAC6, STAM2, STARD13, STAT6, STC2, STK25, STK38L, STMN3, STXBP3, SUMO3, SUN2, SUPT7L, SURF4, SYNE1, SYNPO, TAF1D, TAGLN2, TALDO1, TARS1, TBCD, TCEA1, TCEAL9, TCF3, TCOF1, TDRD7, TECR, TES, TFDP1, TFPI2, TFRC, TGFB1, TGIF1, TGIF2, TGM2, THBD, THBS1, THBS2, TIMP2, TINAGL1, TK1, TLCD3A, TLCD5, TLE4, TLN1, TMEM109, TMEM120B, TMEM158, TMEM201, TMEM268, TMEM97, TMPO, TNFRSF1A, TNIP1, TNPO1, TNS3, TOM1L1, TOMM40, TOR4A, TP53INP1, TPGS2, TPI1, TPM1, TPM2, TPT1, TPX2, TRAM2, TRIB1, TRIB3, TRIM16, TRIM24, TRIM28, TRIML2, TRIO, TRIOBP, TSC22D3, TSEN34, TSG101, TSPAN14, TSPAN5, TSPYL2, TTC1, TTLL12, TTYH3, TUBA1A, TUBB, TUBB4B, TUBB6, TUBE1, TUBG1, TUT7, TXN, TXNIP, TXNL1, TXNRD1, TXNRD2, U2AF2, UAP1, UBA1, UBASH3B, UBC, UBE2H, UBTF, UBXN2B, UBXN4, UGDH, UGGT1, UHRF1, UNC5B, UNG, UPF1, UPP1, USP22, USP5, VARS1, VCAN, VCL, VEGFA, VEPH1, VILL, VOPP1, VPS8, WARS1, WASHC2C, WDR1, WDR4, WDR45, WDR5, WDR6, WDR76, WDR82, WNT5B, WWC1, XBP1, XPOT, XRCC3, YARS1, YWHAH, ZBED1, ZBTB38, ZBTB41, ZC3H12A, ZC3H12C, ZC3H7B, ZCCHC8, ZFAND1, ZFAND5, ZFTA, ZFYVE9, ZMYM3, ZNF280D, ZNF512B, ZNF618, ZNF629, ZNF703, ZNFX1, ZXDC, ZYX
Column: 13148_2018_527_MOESM3_ESM.xlsx-VCvsControl_DEG_ALL-List_of_differential_expression_genes_in_vitamin_C_treated_and_control_T24_cells
Caption: were identified, including 482 upregulated and 690 downregulated genes (Fig. 6a and Additional file **3**)  Table S1. List of differential expression genes in vitamin C treated and control T24 cells. (XLSX 224 kb)

Genes (1138): AACS, AARS1, ABCC3, ABCC9, ABHD12, ABHD4, ACLY, ACOT7, ACTG1, ACTN1, ACTN4, ADAM17, ADAM9, ADAMTS1, ADAMTS6, ADARB1, ADCY9, ADD1, ADGRG1, ADISSP, ADM, ADM2, AFAP1, AGRN, AHCY, AHNAK, AHNAK2, AIFM2, AJUBA, AK4, AKAP12, AKR1B1, AKR1C1, AKT2, AKTIP, ALCAM, ALDH1A3, ALDH1B1, ALDH1L2, ALDOA, ALPK1, ALYREF, AMOTL2, AMPD3, ANK2, ANKRD33B, ANKRD54, ANKRD9, ANXA11, ANXA2, ANXA6, ANXA7, ANXA8, AP1M1, AP1M2, AP2M1, AP5Z1, APAF1, APCDD1L, APLN, APLP2, APOL6, AREG, ARF3, ARF6, ARHGAP17, ARHGAP23, ARHGAP27, ARHGAP39, ARHGEF2, ARHGEF40, ARID1A, ARL4C, ARRDC3, ASB1, ASF1B, ASNS, ASPH, ATAD3A, ATAD3B, ATF3, ATF4, ATP2B1, ATP2B4, ATP6V0E2, ATP6V1G1, ATP8B1, ATP9A, AURKB, B2M, B3GALNT1, B4GALNT4, B4GALT2, B4GALT5, BACH1, BCL2L13, BCL9L, BECN1, BET1, BICC1, BIRC5, BLOC1S2, BLTP1, BLTP3A, BMPER, BNIP3, BOK, BOP1, BRD2, BRI3, BRI3BP, BSG, BTG1, C1QBP, C1orf159, C21orf58, C9orf72, CACNB3, CAD, CALCOCO2, CALD1, CALM3, CALR, CAPN1, CARD10, CARM1, CARS1, CARS2, CASP4, CAV1, CAVIN1, CBX2, CCDC137, CCDC174, CCDC9B, CCN1, CCND1, CCNF, CCNJL, CCNL1, CD151, CD276, CD320, CD44, CD55, CDC16, CDC20, CDC42BPA, CDC6, CDH2, CDH4, CDK17, CDK2AP1, CDK2AP2, CDK6, CDK7, CDKN1A, CDKN2C, CDR2L, CDT1, CEBPB, CEBPG, CELSR2, CEMIP2, CENPB, CEP120, CEP290, CERK, CFL1, CHAC1, CHAF1A, CHD2, CHD3, CHID1, CHMP1A, CHST11, CHST12, CHST3, CIC, CKAP4, CLCN4, CLDN1, CLDN11, CLDND1, CLGN, CLIP4, CLK1, CLPTM1L, CLSPN, CLSTN1, CLUH, CMAS, CMIP, CNBP, CNIH1, CNN2, CNP, CNTNAP1, COG5, COL12A1, COL18A1, COL4A1, COL4A2, COL5A2, COL6A1, COL6A2, COLGALT1, COTL1, COX7A2L, CPA4, CPT1A, CRADD, CREBRF, CRIM1, CRIP2, CRKL, CRTAP, CSF2, CSF3, CSGALNACT2, CSNK1A1, CTBP1, CTDSP1, CTDSP2, CTH, CTSC, CTSL, CTSZ, CXCL1, CXCL2, CXCL3, CXCL5, CXCL8, CYB5R3, CYP4F11, DAG1, DBN1, DBNL, DCTN4, DCTPP1, DDIT3, DDIT4, DDX10, DDX11, DDX5, DDX60L, DENND3, DGCR2, DGKG, DHCR24, DHCR7, DHX9, DIAPH1, DKK1, DKK3, DNAJA4, DNAJB2, DNAJB4, DNAJB9, DNM1, DNM2, DNMBP, DNMT1, DPYSL2, DPYSL3, DSP, DTYMK, DUSP5, DUSP7, DUT, DYNC2I2, E2F1, EBNA1BP2, EEF1A2, EEF1D, EEF2K, EEIG1, EFHD2, EGR1, EHD2, EHD4, EIF1, EIF1B, EIF2S2, EIF3B, EIF3E, EIF3M, EIF4A2, EIF4G1, EIF5, EIF5A, EIF5A2, ELAC2, ELFN2, ELK4, ENC1, ENG, ENO1, ENPP2, ENTREP3, EPAS1, EPHA2, EPHB2, EPHB4, EPN1, EPOP, EPRS1, EREG, ERF, ERFE, ERGIC1, ERN1, ERO1A, ERRFI1, ESPL1, ESYT1, EXT1, EZH2, FAAP100, FADS1, FADS2, FAM168A, FAM171A1, FAM20C, FANCA, FARP1, FASN, FAT4, FBLN1, FBXL18, FBXL19, FBXL5, FBXO28, FBXW4, FEN1, FGF2, FGF5, FGFR1, FJX1, FKBP1A, FKBP8, FKBP9, FKTN, FLNA, FLNB, FLNC, FLYWCH1, FN1, FNIP1, FOSL2, FOXM1, FSCN1, FSTL3, FTH1, FTL, FZD2, G0S2, GABARAPL1, GADD45A, GALNT10, GALNT2, GANAB, GAPDH, GAS2L1, GAS6, GCC2, GCLC, GCLM, GCN1, GCNT2, GDF11, GDF15, GDPD1, GEMIN4, GFPT1, GHITM, GINS1, GINS2, GIPC1, GJC1, GK, GLA, GLG1, GLI2, GLRX, GLT8D2, GNA11, GNA12, GNA13, GNAI2, GNAS, GNB2, GNG11, GNPDA1, GOLGB1, GOT1, GPAA1, GPAT3, GPATCH2L, GPBP1, GPBP1L1, GPCPD1, GPI, GPRC5A, GPRC5B, GRB10, GRB2, GRPEL2, GRWD1, GSAP, GSDMD, GSDME, GSTM3, GSTO1, GTF2H1, GTPBP2, GTSE1, GUCD1, GYS1, H2AX, H3-3B, H6PD, HABP4, HAS3, HAX1, HDAC9, HDDC2, HDGF, HDLBP, HELLS, HERPUD1, HINT3, HK2, HKDC1, HMGB1, HMGCS1, HMOX1, HNRNPA0, HNRNPAB, HNRNPD, HNRNPL, HNRNPM, HNRNPUL1, HPCAL1, HPS6, HRAS, HSP90B1, HSPA13, HSPA9, HTATIP2, HTT, HYOU1, IARS1, ICMT, ID1, ID3, IER3, IER5L, IFFO2, IFI16, IFI27, IFIT2, IFIT3, IFITM2, IGFBP4, IGFBP6, IGFN1, IL13RA2, IL17RA, IL1A, IL1B, IL6, IL6ST, IL7R, ILF3, IMPACT, IMPDH1, INF2, INSIG1, INTS1, INTS13, IPO9, IQGAP3, IRAK1, IRAK2, IRAK3, IRS1, ITGA3, ITGA6, ITGAV, ITGB1, ITGB5, ITGB8, ITM2C, ITSN2, JAG1, JMJD1C, JMY, JOSD1, JRK, JUN, KANK2, KCNN4, KDM7A, KHDRBS1, KHSRP, KIAA1549L, KIAA2013, KIF11, KIF18B, KIF1C, KIF20A, KIF5C, KIFC1, KIRREL1, KITLG, KIZ, KLF4, KLHL24, KPNB1, KRT34, KRT7, KRT8, KRT80, KYNU, LACC1, LAMA5, LAMB3, LAMC1, LAMP1, LAPTM4B, LASP1, LDHA, LDLR, LIG1, LMNA, LMNB1, LMNB2, LMO7, LOX, LOXL2, LPAR1, LPCAT1, LRP1, LRRC20, LRRN4, LTAP1, LTBP2, LURAP1L, LY6K, LY96, MAFG, MAGEB2, MAGED1, MAML3, MAMLD1, MANF, MAP1LC3B, MAP2K1, MAP4, MAP7D1, MAPK13, MAPK8IP1, MARCKS, MARCKSL1, MARF1, MAT2A, MBD3, MBOAT7, MCAM, MCM10, MCM2, MCM3, MCM4, MCM5, MCM6, MCM7, MCTP1, MED15, MED22, MELTF, METRN, MEX3D, MGAT5B, MGLL, MGST1, MICAL3, MID1, MIDEAS, MKI67, MKNK2, MKRN2, MKX, MLEC, MME, MMP14, MOAP1, MOB3C, MOCOS, MORN4, MPP2, MPRIP, MR1, MRC2, MRNIP, MRPL52, MSR1, MT-ND1, MT-ND2, MT-ND4, MT-ND4L, MT-ND5, MT-ND6, MT1E, MT1M, MT2A, MTCL1, MTCL2, MTHFD1, MTHFD2, MTHFD2L, MTSS1, MXD1, MXRA7, MYADM, MYBL2, MYH10, MYH9, MYL9, MYO10, MYO1E, MYOF, NAB2, NACC1, NAMPT, NARF, NARS1, NAV1, NAV2, NAV3, NBR1, NCAPD2, NCAPD3, NCAPG2, NCLN, NCOA3, NCOA7, NCOR2, NCS1, NDRG1, NDST1, NEDD4, NEK6, NELFB, NET1, NETO2, NEURL1, NF2, NFE2L1, NFE2L2, NFIC, NFKB2, NFKBIZ, NGLY1, NHERF1, NIBAN1, NID1, NLGN2, NME4, NOG, NPC1, NQO1, NR2F2, NRBF2, NRG1, NRGN, NRP1, NSMAF, NSUN3, NT5DC2, NT5E, NUBP2, NUP188, NXN, OCIAD2, OGDH, OGT, OSCAR, OSGIN1, OSGIN2, P3H3, P4HA1, P4HB, PABPC1L, PACC1, PAICS, PANX2, PAPPA2, PAPSS2, PAQR4, PARP1, PARP14, PCDHGC3, PCK2, PCNA, PCNT, PCYT2, PDE4D, PDE4DIP, PDGFB, PDIA3, PDIA4, PDIA6, PDLIM1, PDLIM7, PEDS1, PEG10, PFAS, PFKFB3, PFKL, PFKP, PGAM1, PGD, PGGHG, PGM2, PGPEP1, PHF3, PHGDH, PHLDA1, PHLPP1, PHYKPL, PIM3, PIMREG, PITPNM1, PKM, PKMYT1, PLCB3, PLEC, PLEKHG3, PLK1, PLK3, PLOD1, PLPP5, PMAIP1, PMEPA1, PNPLA8, PNRC1, PODXL, POFUT1, POLA1, POLB, POLD1, POLD2, POLE, POLL, POLR1A, POLR2E, POPDC3, POU2F2, PPARA, PPARD, PPIF, PPP1R13L, PPP1R14B, PPP1R15A, PPP2R1A, PPP3CA, PPP4R3B, PPRC1, PRAG1, PRELID1, PREPL, PRKACA, PRKCA, PRKDC, PRNP, PRPF19, PRPF8, PRPS2, PRSS12, PRSS23, PRXL2B, PSAT1, PSMA3, PSMC6, PSMD2, PSPH, PTAR1, PTBP1, PTDSS2, PTER, PTGR1, PTK7, PTMS, PTPN14, PTPRF, PTTG1IP, PTX3, PYCR3, PYGB, QPRT, RAB18, RAB1B, RAB38, RABGGTB, RACK1, RAD54L, RANBP1, RANGAP1, RARG, RASSF7, RASSF8, RB1CC1, RBCK1, RBM14, RBM15B, RBM39, RBMS2, RECQL4, RELB, RELN, RESF1, RFC1, RGS3, RGS4, RHBDD1, RHOB, RHPN1, RIC8A, RIN2, RIPK2, RIT1, RND3, RNF145, RNF26, RNF41, RNF6, RNF7, ROBO3, RPL10A, RPL12, RPL15, RPL19, RPL27A, RPL31, RPL37, RPL37A, RPL39, RPL4, RPL9, RPS12, RPS18, RPS24, RPS27, RPS4X, RPS6, RPS6KA4, RPS7, RPS8, RRAS, RRBP1, RRM2, RRM2B, RRS1, RSL24D1, RTL8C, RXRA, S100A2, S1PR1, SAC3D1, SACK1D, SAMD1, SAMD9, SAPCD2, SAT1, SCAF1, SCARB1, SCD, SCD5, SCG5, SDC1, SDCBP, SDF2L1, SDF4, SDHA, SEC14L1, SECTM1, SEL1L3, SEMA3E, SEMA6B, SEPHS1, SERPINB2, SERPINB5, SERPINB8, SERPINE1, SERPINE2, SERPINH1, SESN2, SETX, SF1, SF3B2, SFPQ, SFT2D2, SFXN3, SGPL1, SGSM2, SH3PXD2A, SHCBP1, SHMT1, SHMT2, SIGMAR1, SIPA1, SIRPA, SIRPB1, SKI, SLC16A2, SLC16A3, SLC19A1, SLC1A4, SLC22A15, SLC25A1, SLC25A23, SLC25A28, SLC25A29, SLC29A1, SLC2A1, SLC2A3, SLC2A4RG, SLC30A1, SLC35D2, SLC35H1, SLC38A1, SLC38A2, SLC39A1, SLC39A7, SLC3A2, SLC4A2, SLC66A2, SLC6A9, SLC7A11, SLC7A2, SLC8B1, SLC9A6, SLFN5, SLX9, SMAD3, SMARCA4, SMARCC1, SMC1A, SMOX, SMPD4, SND1, SNN, SNTB2, SNX2, SNX30, SNX8, SOCS2, SOD2, SORT1, SOX12, SOX13, SOX9, SP100, SPANXB1, SPANXC, SPARC, SPATA20, SPDL1, SPHK1, SPOCD1, SPTBN1, SPTLC2, SQLE, SQSTM1, SREBF2, SRGN, SRM, SRRT, SSRP1, ST6GALNAC6, STAM2, STARD13, STAT6, STC2, STK25, STK38L, STMN3, STXBP3, SUMO3, SUN2, SUPT7L, SURF4, SYNE1, SYNPO, TAF1D, TAGLN2, TALDO1, TARS1, TBC1D7, TBCD, TCEA1, TCEAL9, TCF3, TCOF1, TDRD7, TECR, TES, TFDP1, TFPI2, TFRC, TGFB1, TGIF1, TGIF2, TGM2, THBD, THBS1, THBS2, TIMP2, TINAGL1, TK1, TLCD3A, TLCD5, TLE4, TLN1, TMEM109, TMEM120B, TMEM158, TMEM201, TMEM268, TMEM97, TMPO, TNFRSF1A, TNIP1, TNPO1, TNS3, TOM1L1, TOMM40, TOR4A, TP53INP1, TPGS2, TPI1, TPM1, TPM2, TPT1, TPX2, TRAM2, TRIB1, TRIB3, TRIM16, TRIM24, TRIM28, TRIML2, TRIO, TRIOBP, TSC22D3, TSEN34, TSG101, TSPAN14, TSPAN5, TSPYL2, TTC1, TTLL12, TTYH3, TUBA1A, TUBB, TUBB4B, TUBB6, TUBE1, TUBG1, TUT7, TXN, TXNIP, TXNL1, TXNRD1, TXNRD2, U2AF2, UAP1, UBA1, UBASH3B, UBC, UBE2H, UBTF, UBXN2B, UBXN4, UGDH, UGGT1, UHRF1, UNC5B, UNG, UPF1, UPP1, USP22, USP5, VARS1, VCAN, VCL, VEGFA, VEPH1, VILL, VOPP1, VPS8, WARS1, WASHC2C, WDR1, WDR4, WDR45, WDR5, WDR6, WDR76, WDR82, WNT5B, WWC1, XBP1, XPOT, XRCC3, YARS1, YWHAH, ZBED1, ZBTB38, ZBTB41, ZC3H12A, ZC3H12C, ZC3H7B, ZCCHC8, ZFAND1, ZFAND5, ZFTA, ZFYVE9, ZMYM3, ZNF280D, ZNF512B, ZNF618, ZNF629, ZNF703, ZNFX1, ZXDC, ZYX
Column: 13148_2018_527_MOESM3_ESM.xlsx-VCvsControl_DEG_ALL-Unnamed_8

Paper: PMC6045833
